Source: Rummagene, which extracts columns of genes from supplementary tables. Genes are given as human symbols even where the study used another organism, and not in the table's order.

Genes (36): BACH2, C1QTNF6, CCR5, CD226, CD69, CENPW, CLEC16A, COBL, CTLA4, CTRB1, CTSH, DNAH2, ERBB3, GAB3, GLIS3, HLA-C, IFIH1, IL18RAP, IL2, IL2RA, IL7R, PGM1, PRKCQ, PRKD2, PTPN2, PTPN22, RGS1, RNLS, SH2B3, SIRPG, SKAP2, SMARCE1, TAGAP, TNFAIP3, UBASH3A, UMOD
Column: zdb1561.nxml--Gene_of_interest_or_containing_most_associated_SNP
Caption: human genome that provided evidence of association with type 1 diabetes (P < 10−6) (**Table 2**)  Type 1 diabetes–associated loci from GWA studiesPTPN22PGM1RGS1IL10 (CNTN2)(gene desert)IL18RAPIFIH1CTLA4CCR5IL2IL7RMHCBACH2C6orf173TNFAIP3TAGAPSKAP2COBLGLIS3IL2RAPRKCQRNLSINS (TH)CD69ERBB3Multiple (MMP19-LOCx-GSTPP)SH2B3C14orf181(0; gene desert)CTSHCLEC16AUMODIL27 (NUPR1)CTRB1DNAH2ORMDL3 (GSDML3)SMARCE1PTPN2CD226PRKD2SIRPGUBASH3ALOC729980/HORMAD2C1QTNF6GAB3

Genes (17): CCR5, CD226, CLEC16A, CTLA4, IFIH1, IL10, IL18RAP, IL2, IL2RA, IL7R, ORMDL3, PTPN2, PTPN22, RGS1, SH2B3, TAGAP, TNFAIP3
Column: zdb1561.nxml--Gene_of_interest

Paper: PMC2889752
